Paper: PMC5533947
Source: Rummagene, which extracts columns of genes from supplementary tables. Genes are given as human symbols even where the study used another organism, and not in the table's order.

Column: oncsis20176x1.docx-0-Gene
Caption: Click here for additional data file
Genes (7): GAPDH, WARS1, ATF4, DNAJB9, DDIT3, EDEM1, HSPA5
